Gene lists read by software from the paper's tables and supplementary files (Rummagene). Names were converted to human gene symbols, whatever the organism studied; row order is not kept.

Genes (9): CYP1A1, CYP1A2, CYP2A6, CYP2B6, CYP2C19, CYP2C8, CYP2C9, CYP2D6, CYP2E1
Column: fphar-13-943538.nxml--Unnamed_0; DataSheet2.xlsx-Supplemental_Table_5-Supplemental_Table_5_Association_between_the_expression_levels_of_miR-1260_and_9_CYP_enzymes_in_human_liver_samples
Caption: is negatively associated with all nine CYP enzymes in the CYP1 and CYP2 families (**Table 4**)  Association between expression levels of miR-107 and nine CYP genes in human liver samples (n = 231) using linear regression analysis with or without adjusting for transcription factors as indicated. Age, sex, and race were included as covariates in all analysisGeneCYP1A1CYP1A2CYP2A6CYP2B6CYP2C8CYP2C9CYP2C19CYP2D6CYP2E1

Paper: PMC9428441
